Paper: PMC9632455 (part 2 of 2)
Source: Rummagene, which extracts columns of genes from supplementary tables. Genes are given as human symbols even where the study used another organism, and not in the table's order.

Column: hoac043_supplementary_st4.xlsx-Stroma-Unnamed_1
Caption: endometrial stromal genes, 458 (78.8%) showed positive correlation between the gene and protein expression (**Supplementary Table SIV**)  Click here for additional data file
Genes (457): MAMDC2, TIMP3, BAG3, TOB1, C1S, CLEC3B, PAPPA, CTTNBP2NL, TIMP1, HAND2, PIGL, ECE2, MRAS, PTMS, LYPD3, UTP18, HSD3B7, KLF6, POLD4, GBP1, DLGAP4, APOD, SLU7, DPYSL2, RPL38, TRIM25, CES1, TGM2, ACTB, POLR3G, APOC1, PDLIM1, FCHO2, IGFBP2, SERPING1, MYL9, EMD, RPL22L1, LSP1, MX2, LUC7L, LARS2, S100A11, CALCRL, TAPBPL, HLA-C, GLUL, USP33, ST6GALNAC2, BSG, APOL1, SFXN3, RPL18A, MGLL, UBXN6, NOC3L, CRIP1, GLRX2, CYB5A, MYBBP1A, SNX29, NAA10, KIAA0040, LPCAT3, CHRD, PSMB8, TAF3, GSTK1, GLS, NOL3, YWHAQ, SLX4IP, STAT3, MGST1, IRF1, TFPI, ADIRF, PSME1, CRADD, ZEB1, BTN3A3, WDR1, RALB, TSPO, NBN, PLCXD3, IFIT5, PDGFRA, COLEC11, RFTN1, CFI, MT2A, NLGN4X, ZNF593, RALA, CAPZA2, REXO2, RBP1, SELENOS, RPL29, PCYT1A, PRPS2, EXOSC5, VTN, IGFBP6, RBFOX2, ALDH3B1, PRELID1, C2, EFNA1, FARS2, RBM19, BTBD3, FERMT2, GYPC, TPM2, ACTA2, ACLY, JOSD2, MYL12A, STK38, TMEM92, APBB2, APBB1IP, GPRC5A, HEXD, CD9, NIP7, ADISSP, PRLR, NRBF2, SFXN2, SCO2, LMCD1, CXCL14, IMMP2L, IGF2, NQO2, PLEKHA4, TRMT1, RPS18, MT1A, ABCC3, DIXDC1, CALR, HDIP1, CALD1, CAPN2, SHOC2, UAP1, TENT5A, CFB, KLK8, SLC37A3, CACNB3, UTP23, PSMB9, S100A4, TMEM165, MT1E, C1R, MAK16, CORO1C, EPSTI1, C1orf21, MYLK, STARD5, EIF4G1, PAEP, MTG2, SLC34A2, PTGDS, INPP4B, GRB2, PHACTR2, USP15, EML2, CAB39L, SLPI, TOM1, LIMA1, CTSB, RUFY1, GBP2, SH3KBP1, TSPAN4, CNTNAP1, C1RL, PDGFRB, FHL3, EMP3, GJB1, CLDN4, S100A10, TPD52L1, RASGRP2, TRAPPC6B, AIMP1, TYMP, ASS1, NAMPT, POLR2L, MAPRE2, ZC3H14, ZNF48, CEPT1, CDH13, DBI, MYH9, DCN, PSMA7, CYB561A3, HLA-F, SYNPO2, SBDS, CNTROB, VPS37A, NCOA7, NOP16, NUB1, HGF, AIF1L, PLEKHO1, IL15RA, SOD2, SERPINE1, EFEMP1, CCDC80, PSME2, TCEAL3, PLAUR, PTPRE, TTPAL, TMEM120A, CST3, CXCL13, AKIP1, FBLIM1, ZFC3H1, ABI3BP, ADAMTS4, RPLP2, CDH3, KLHDC2, ME3, PIK3R1, SELENOK, VAMP5, RARRES1, STC1, DHRS3, DDX10, TSSC4, CAPNS1, FABP5, PROCR, TNFRSF1A, PPFIA2, LXN, ADAMTS1, TMC5, TCEAL4, TTC27, FHIT, APOE, EEF1B2, NAPB, RPS6, LDHA, CASP4, CAVIN1, CEP63, TMT1A, FARSA, NMI, MYL6, NDUFV3, PSMB10, DIS3, COL12A1, LGALS3, SERPINF1, PLA2G2A, STAT6, SP110, NAT10, PTN, PTRH1, ETHE1, LRIF1, RPS26, STAM2, UGP2, KIRREL1, ISG20, S100A16, VPS13C, TPT1, ELOB, GLRX, CSRP1, MCFD2, ADAMTS5, IFRD1, B2M, TNXB, ARPC5, DSTN, PHYHIPL, IL1B, S100P, TRMT10C, APRT, NOAZFP, SP140L, DLC1, SAMD9L, DDX21, SH3BGRL3, PEX16, TRIM21, GRAMD1A, MYC, WIPF1, EIF2B3, ACSL4, RPS3, HSPB6, MAOB, GRAMD2B, A2M, TAP1, RPF2, ANXA1, AGR2, SH3GLB1, ENG, CACNB2, LYSMD3, TOR1AIP1, SPRYD3, PDLIM7, HLA-B, TXNRD1, SLC25A32, RPS5, AKAP13, TRIP10, DHX15, NR2F1, NEXN, PPAT, GLIPR1, GLB1L2, ANXA4, CFD, SFT2D1, RNF185, DKK1, S100A6, VCAN, KAT5, HIF1A, TM9SF2, SLC25A19, MXRA8, MAP1A, NXT1, BAG2, IFI16, TPD52L2, CDC42EP3, RND3, CD81, METTL25, TPM1, NNMT, ANXA2, PYGL, PALMD, GFPT2, GJA1, C3, DIAPH2, SRGN, SLC2A3, AEBP1, IREB2, GNPNAT1, SLC38A2, LAMA2, FBLN2, WDR43, ANTXR2, ANKRD49, TNFAIP2, ARID5B, SSR4, VPS13D, AAMP, RPL8, CARD9, WDR4, AHCY, SVIL, TGFB1I1, LMOD1, UBE2L6, SELENOM, FRA10AC1, ACSL1, GGT5, DUSP22, TPM4, S100A3, GRAMD1C, BMP4, NOP2, GPATCH4, PNO1, HSPB1, LAMB1, MSRB3, AGPAT5, TMEM45A, ARPC2, GRPEL1, TPP1, ZNF600, BACH1, MT1X, COL4A1, MICAL1, CRYAB, APOL6, MT1G, KRCC1, ENDOV, RPL12, TAGLN, SULF1, ETAA1, RPS7, ZNF202, SORBS3, RPS12, LIMS2, PLEKHH2, CBLB, FKBP11, KICS2, RAC1, SNAI2, NABP1, CNN1, TYW3, PALLD

Column: hoac043_supplementary_st4.xlsx-Stroma-Unnamed_2
Caption: endometrial stromal genes, 458 (78.8%) showed positive correlation between the gene and protein expression (**Supplementary Table SIV**)  Click here for additional data file
Genes (105): CHRD, IGFBP6, ENG, AIMP1, B2M, PDGFRA, COL12A1, SRGN, PLAUR, APOC1, HSPB6, CALR, IFIT5, ANXA1, SERPING1, LYSMD3, EFNA1, ADAMTS1, COLEC11, SLC38A2, GJA1, C1R, IL15RA, HLA-C, BTN3A3, TIMP1, APOE, GLB1L2, ABI3BP, GJB1, SULF1, HLA-F, PDGFRB, APBB1IP, APOL1, ADAMTS5, GPRC5A, AGR2, CXCL13, CDH13, SERPINF1, AEBP1, CALCRL, CLEC3B, HLA-B, LAMA2, CFB, GYPC, STC1, CFI, A2M, ALDH3B1, PTGDS, ANXA2, PTN, CFD, CASP4, ADAMTS4, VTN, APOD, MAMDC2, CCDC80, TNXB, BSG, SLPI, C2, IGF2, COL4A1, LGALS3, CDH3, TIMP3, CD9, EFEMP1, PLA2G2A, CST3, DKK1, PAPPA, IL1B, PTPRE, IGFBP2, FABP5, PPFIA2, DCN, CXCL14, NLGN4X, LYPD3, MXRA8, CLDN4, TNFRSF1A, SERPINE1, PRLR, TFPI, C3, VCAN, LAMB1, C1RL, FBLN2, CD81, NAMPT, CTSB, PAEP, BMP4, ANTXR2, KLK8, SLC2A3

Column: hoac043_supplementary_st4.xlsx-Trophectoderm-Unnamed_2
Caption: endometrial stromal genes, 458 (78.8%) showed positive correlation between the gene and protein expression (**Supplementary Table SIV**)  Click here for additional data file
Genes (282): TULP3, KLK8, C1QBP, SVIP, CHID1, LRP2, MAPKAP1, QSOX1, LAMB1, SLC7A6, SLCO4A1, PLOD3, WFDC2, DSC2, ST3GAL4, FUCA2, DSG2, ADPGK, SLC26A6, PDCD6IP, EFNA1, APLP2, ADIPOR2, CMTM6, SLC39A6, SLC11A2, ANXA2, HSD17B7, HMGB1, COCH, EGFL7, CD53, GRN, NID1, DAG1, ATP6AP2, FLOT2, SLC2A3, VMP1, ALPP, PDGFA, SLC39A1, CDH1, PLGRKT, TAOK3, GGH, ANXA1, SLC20A2, CALU, SEMA6A, TMEM219, HLA-C, PLSCR1, HYAL2, SLC19A2, SEMA4C, GPRC5A, LYPD3, PMEL, LGALS1, F2RL1, CD81, ADA, LAMC1, EXOC7, LAMA1, CLDN6, SLC38A2, ENTPD6, SUSD2, PSAP, NSUN2, FLOT1, CD55, HNRNPU, NRP1, SLC2A1, RSPRY1, CDC50A, PRSS8, ITGA5, SDF2, STC2, S100A13, GFOD2, RNF34, LGALS3, PLXNA1, C15orf61, EPHB4, F3, ITM2B, GREM2, CGA, BLTP2, P4HB, ATRAID, GPI, NDFIP1, ORAI1, ATP2B1, SFN, SLC6A6, MELK, MANF, FBLN1, SLC1A5, GALNT2, TSPAN15, ATP1B1, PLA2G15, AQP3, APOA1, ADAM10, CST3, SERINC5, SERINC3, YBX1, B2M, SLC29A1, SLC7A5, GDF15, PROM1, BSG, MYO10, MARVELD2, SCPEP1, FURIN, NPC2, CYTH2, GNPTG, TFRC, TINAGL1, IFNGR1, STRA6, METRNL, MCOLN1, LRRC8A, NUCB2, PPIA, HMGB2, GJA1, SLC7A2, NICOL1, TSPAN14, CADM1, CD59, SDC4, SLC1A3, PRADC1, DAGLB, RNASE1, HMMR, NPTN, HSP90AB1, SPARC, SLC39A4, LSR, CLDN3, CA12, ATP11C, ITGB1, FOLR1, CALR, ANPEP, PRAP1, ADM, CD274, SGCB, LRRC8D, CNST, TREM1, MDK, SPINT1, CTNNAL1, SLC9A1, ERBB3, CD320, EXTL2, LGR4, LRPAP1, CCDC126, NUCB1, LIN7C, CD63, CLDN12, CD47, PTN, MXRA8, ATP1B3, TSKU, HAPLN1, GAS6, B4GALT1, CRB3, TUFT1, ANO6, STOML2, ATP1A1, PDZD11, OLR1, VPS28, BTD, TRPV2, MYOF, ASAH1, SLC38A1, DDR1, TXN, TGOLN2, SLC39A14, SLC3A2, SMPDL3A, SAMD1, BAG6, SMAGP, F11R, ADIPOR1, LDLR, COPA, APOE, ERVMER34-1, ABCG2, HLA-E, GJA5, ACKR2, RELL1, SDC1, SLC16A1, SLC30A1, ALPL, CXADR, ADAM9, JAM3, CTSB, EDNRB, KCNK1, GNAS, FABP5, PTPRU, ST6GAL1, LYPD5, ZDHHC5, ADAMTS1, AIMP1, HNRNPA2B1, SLC31A1, LAD1, CLDN4, APOA2, HDGF, IFITM3, TNFRSF21, APOC3, C1QTNF6, COL21A1, FST, UQCC6, C2orf69, VEGFA, EPCAM, SLC4A11, PLTP, TLCD1, SORT1, APOC1, TYRO3, NENF, ENPEP, TMEM59, NIPA2, SMPDL3B, DHRS13, ITFG1, TMED1, CD9, TGFBR3, CLDN7, PPT1, ANO10, FGFR4, IFITM2

Column: hoac043_supplementary_st2.docx-0-Unnamed_0
Caption: LH + 8 samples. The comparisons with RNA-seq fold change values are provided in **Supplementary Table SII**  Click here for additional data file
Genes (5): RGS16, APOC1, RORC, CLU, CATSPERZ

Column: hoac043_supplementary_st3.xlsx-Up-regulated_genes-Supplementary_Table_SIII_Up-regulated_genes_-_up-regulated_genes_in_receptive_epithelium_receptive_stroma_and_in_both_cell_types
Caption: and 101 genes were down-regulated when compared to the pre-receptive phase samples (Fig. 2, **Supplementary Table SIII**)  Click here for additional data file
Genes (365): DDRGK1, KRT7, MINDY1, STAU2, MAP3K4, RCE1, NME6, EML4, RPN1, ARFGAP3, FAM13A, TALDO1, CYB5B, NFE2L2, HOPX, HNMT, AMDHD2, APLP2, TMBIM1, ADM, LRRC59, TPD52, JPT1, FAM133B, SNRNP35, TUBA1A, ITM2B, PLSCR1, MAP1LC3A, ATP6V0C, CNN2, PMM2, RGL2, C12orf75, NDUFS7, YWHAZ, CDC42SE2, SCCPDH, C5orf24, RPS6KA5, SERINC2, FAM114A1, SCNN1A, DNAJC15, PPFIBP2, CBR1, POMP, DBNDD2, SENP7, ABCF1, SPARCL1, SPAG7, ARPC1B, PSME3, TIMM17A, CARHSP1, PIGC, TMED2, ATP2C2, UPP1, ARPP19, CISD1, RAB11A, PNPLA8, ZMAT5, SCAMP2, UPF2, USP47, KPNA6, EIF5B, DERL2, SEC62, TJP1, ARHGEF28, BCL10, TMPRSS4, CD2BP2, MFF, ATP5MK, BRD7, DHX8, TNFSF10, IRF2, ADSS2, DDIT3, AAK1, RHPN2, GLYR1, GRB7, LMAN2, MYL12B, DDX54, SMIM29, PCNP, TWF2, MICU1, CHRAC1, CITED2, MVP, SPTLC3, CSTB, HGD, LUZP1, UPK1B, NDUFB4, AP2A2, BLOC1S5, NAPA, PIGR, SINHCAF, PCED1B, DEGS1, PFDN4, LEO1, KIAA1217, AMIGO2, STRAP, CRIP2, CD59, MAPK6, DCTPP1, GDF15, BET1, TCN1, CTSA, CAPG, MTHFD2, RIOK3, ERGIC1, NT5C2, GUK1, CYB561D2, HIGD1A, MRPS5, SCAF11, ATP6V0E1, PRDM2, BLVRA, ORMDL2, NAA50, SYTL3, RORC, ARHGEF3, IER3, DAZAP2, ZFP36L1, TCIM, MINDY2, CARD16, FOXP1, CTSD, DERL1, NDRG1, CLU, IFITM2, RBP4, FUT2, MIEN1, ARHGDIA, CRISP3, IDO1, PNP, ALCAM, CLIP1, GOSR1, TOR1AIP2, PDZK1IP1, MPC1, HSD17B2, PSMC1, PHLDA2, SPINT2, TMEM50A, ELK3, CD46, PRSS8, IRX3, EPB41, ARID5A, GPS2, RABAC1, TBCB, WASF2, MITF, ATP6V1E1, SYS1, B4GALT4, WLS, GPR160, CAVIN3, BABAM2, COXFA4L3, DYNLT3, PAPSS1, FYTTD1, GCNT2, CFDP1, DEPTOR, RNF19A, IGFBP5, PRKRIP1, POR, VAMP8, TUT7, HTATIP2, KRT19, KANK2, BLVRB, PIP4K2C, SP100, MIGA1, HLA-DMB, FAM177A1, XRN2, TRMT6, TRIM27, TRAM1, DYNC1I2, METAP2, BTD, SDCBP2, TST, TAGLN2, NMT1, MPHOSPH8, SAR1A, SNCG, UCP2, ADGRF1, TGFB2, COXFA4L2, GDI1, CD24, DDX52, LACTB2, CHMP3, ATP6V1A, SHTN1, MFAP5, CP, PIAS4, ACTG2, CLEC4E, PILRB, S100A13, SREK1IP1, S100A14, SLC40A1, MBTPS1, NUDCD3, PTPRK, NARF, FTH1, TLE5, TRAK2, DHDDS, RHOC, C2CD4B, SQSTM1, MGST3, GABARAPL1, WDR45B, MAP7, RERE, MET, GNB5, H2AJ, DMXL1, AP2B1, SHFL, CREBRF, CDK2AP2, CLDN10, SGK1, CDA, HRAS, SNX6, DDT, EIF1, CDYL2, SYNRG, C6orf141, CLIC1, NSD3, NAPG, CYP3A5, PLAAT3, GRN, HOXB5, EIF4E2, GPX1, PRMT2, TUBA4A, SVBP, LMO7, FLOT1, ANKRD12, MTHFS, ZMYND8, TXNIP, TMCO1, ENTPD5, VEGFA, RSU1, COX20, SEC11C, NBEAL1, SLC2A9, COMMD5, LARP1B, GPR108, IFI30, F11R, NTMT1, SLC44A4, TMEM179B, GCC2, RTN3, MAOA, TMEM115, SEC61A1, FOSL2, PSMD9, HLA-A, CNOT1, KIF12, STX7, DUSP3, LCN2, TSPAN12, DMAC2, HERC2, RETREG1, NCOA3, CD44, ZC3HAV1, TMED5, MYOF, EPHX1, RNF213, RAB9A, ASXL2, NUPR1, SPP1, ARG2, CRIPT, PFDN1, DLGAP1, TNFRSF14, ZNF486, SFN, DUSP23, NEU1, MRPS18A, GNG12, ARHGEF38, CDH1, ISG15, HLA-DMA, RBM39, MUC20, HM13, ITGB1, MBD4, FKBP2

Column: hoac043_supplementary_st3.xlsx-Up-regulated_genes-Unnamed_5
Caption: and 101 genes were down-regulated when compared to the pre-receptive phase samples (Fig. 2, **Supplementary Table SIII**)  Click here for additional data file
Genes (451): LUC7L, NOP16, S100A8, TAPBPL, PSMB8, MRAS, C1R, RPF2, AKIP1, RPS18, TCEAL3, FERMT2, ZNF600, KRCC1, CAPN2, BRINP1, ADAMTS5, PIGL, CYB5A, ECE2, GLIPR1, GRINA, SH3GLB1, PTRH1, NAPB, RPL37, PYGL, RNF185, FXYD7, DUSP1, APBB1IP, TRIM21, TOR1AIP1, COLEC11, SNAI2, C1RL, SERPINE1, INPP4B, CALR, VPS37A, UTP23, CNTNAP1, RPLP2, CTSB, SRGN, SORBS3, LAMB1, CDH3, ABCC3, TRMT10C, AAMP, LYPD3, ARSJ, BAG3, TAF3, HSPB6, ANTXR2, PPAT, ZNF519, USP33, STAT6, USP15, VPS13C, COL4A1, FLT3LG, NR2F1, NBN, PDGFRA, SAMD9L, STAT3, MCFD2, THAP7, APBB2, RPS24, COX7A1, RPS26, PROK1, FBXO32, TRPC4, POLR2L, PNO1, GPATCH4, CEP126, ACTG1, C1orf21, IGFBP6, S100A9, PLCXD3, HILPDA, CDC42EP3, HAS2, BAG2, KIRREL1, RTP4, CCDC80, PAM16, SLC31A2, RBM19, NLGN4X, TRIP10, ZNF253, LXN, WDR43, ARPC2, LARS2, CLEC3B, RPL38, AHCY, EMP1, MX2, LPCAT3, GGT5, SVIL, TCEAL1, CYB561A3, DPYSL2, ARL4D, CHRD, C20orf141, CCL2, MYBBP1A, TMEM165, ZEB1, RPL9, FXYD5, ZC3H14, BMP4, BSG, CEPT1, PRPS2, RPL12, GPRC5A, SERPINF1, IMMP2L, EEF1B2, GYPC, ATP6V1E2, DLC1, CFAP221, HGF, TGM2, PLEKHA4, RASGRP2, ADAMTS1, APOE, LGI4, ID2, CNN1, LIMS2, MYH9, CARD9, PALLD, ALDH3B1, SYNPO2, CFD, YWHAQ, UGP2, CAVIN1, PIGBOS1, ANGPTL1, PILRA, WDR4, NOAZFP, PCYT1A, CRIP1, FHL3, RPL22L1, CEP63, BACH1, RPL39, FARS2, VTN, RDH12, NQO2, SSR4, ACSL1, EMP3, GBP1, FBLN2, APOL6, EIF2B3, APOD, ACLY, MYLK, APRT, SPTSSA, CFI, MSRB3, DUSP22, NAT10, ACER3, ENDOV, PDLIM1, PTMS, SLX4IP, RGS16, RFTN1, TTPAL, NOC3L, GRPEL1, KAT5, RBFOX2, SLC38A6, VAMP5, PRLR, CSRP1, PDLIM7, IGFBP2, TPP1, LMCD1, TAP1, RAMP3, FGF7, PHACTR2, C1S, BTN3A3, TFPI, VPS13D, MTG2, RPS3, ARPC5, MAOB, CACNB2, S100A3, ZNF593, PIK3R1, IFRD1, TNFRSF1A, NXT1, EIF4G1, DKK1, GRIA3, NOP2, EMD, TRMT1, DDX10, PLEKHH2, SFXN2, CORO1C, ELOB, ZFC3H1, GJB1, CFB, COL12A1, PODNL1, CFAP300, STARD5, RPL29, C3, PNRC1, RPL27, PALMD, RPRM, AEBP1, GFPT2, HLA-F, PAPPA, NOL3, BTBD3, TTC27, TPD52L2, CATSPERZ, PROCR, TMEM50B, NIP7, UBE2Q2, PTN, TRIM25, DBI, IFI27, EXOSC5, LITAF, AKAP13, DIAPH2, ME3, PSMB10, CST3, IFIT5, FXYD1, PPFIA2, CACNB3, SPRYD3, STAR, NMI, CDH13, OMD, MICAL1, PLPP3, SLC25A32, RARRES1, CD81, CES1, GSTK1, RSRP1, POLR3G, CXCL13, RPS5, PLAUR, FKBP11, HSPB2, UTP18, IL15RA, LSP1, KCNK4, RND3, TCEAL4, RPH3AL, KLHDC2, MAP1LC3B, IL15, CHI3L2, GRB2, RUFY1, NAMPT, CYP4B1, PSME2, ZNF48, RPS7, FABP5, GP1BB, FRA10AC1, GLS, TIMP3, LRIF1, PTPRE, ASS1, PLA2G2A, CRADD, RPS6, IL1B, PUM3, GLUL, CNTROB, SELENOK, EFEMP1, RPL18A, SLC37A3, TXNRD1, LMOD1, HAND2, RALA, ENG, NOD1, TMT1A, SERPINA3, ABI3BP, SLU7, EML2, SFT2D1, RPS12, NRBF2, ADAMTS4, PRELID1, RPL8, ZNF202, UAP1, ADISSP, KCNMB1, ST6GALNAC5, KICS2, SH3KBP1, UBXN6, SIRT4, ST6GALNAC2, NAA10, FHIT, TM9SF2, STAM2, IRF1, IFI16, MYC, MAK16, HSPB1, MAPRE2, GABRA2, GPBAR1, DIS3, FBLIM1, REXO2, ACTB, RPL35, ZNF343, PDGFRB, ETAA1, TSSC4, GJA1, C2, HEXD, DCN, NUB1, MGLL, ANXA1, PSMB9, UBE2L6, MYH11, TNXB, IGF2, APOC1, WIPF1, MAMDC2, SLC2A3, A2M, RBP1, SLC25A19, CAB39L, LAMA2, GNPNAT1, LIMA1, HDIP1, TLR4, SFXN3, TMEM37, MXRA8, TRAPPC6B, FARSA, PTGDS, SLC38A2, AIF1L, RAC1, KLK8, PSME1, SULF1, FCHO2, METTL25, HSD3B7, PLEKHO1, HSPA1A, TMEM120A, TPT1, TYW3, RALB, SEPTIN5, MAP1A, GADD45B, NDUFV3, IREB2, DLGAP4, LYSMD3, TMEM45A, GRAMD1A, NIFK, TENT5A, GLRX2, TOB1, CEP83, LINS1, PLAC9, DDX21, GLB1L2, TPM4, CALD1

Column: hoac043_supplementary_st3.xlsx-Up-regulated_genes-Unnamed_10
Caption: and 101 genes were down-regulated when compared to the pre-receptive phase samples (Fig. 2, **Supplementary Table SIII**)  Click here for additional data file
Genes (126): TSPO, AIMP1, TSPAN4, CRYAB, MT1H, TNFAIP2, CREM, PLAAT4, MYL6, TMEM154, NEXN, HIF1A, PHYHIPL, SP140L, MT1A, ACTA2, ANKRD49, CASP4, GRAMD1C, EFNA1, VCAN, WDR1, TMC5, DPH3, TMEM92, SP110, CTTNBP2NL, TGFB1I1, TM4SF1, AGPAT5, MT1M, SELENOP, SOD2, LDHA, C19orf33, SELENOM, GLRX, DEPP1, ADIRF, AGR2, CBLB, MYL12A, SERPING1, S100P, HLA-C, SHOC2, APOL1, STC1, NABP1, MT2A, POLD4, GRAMD2B, DHRS3, GBP2, ACSL4, MT1F, TOM1, KIAA0040, B2M, SCGB2A2, CALCRL, SLPI, PAEP, KLF6, TAGLN, G0S2, TPM2, FAM167B, MYL9, ANXA4, ANXA2, GABRP, C11orf52, S100A11, CLDN4, SCGB2A1, DHX15, MGST1, MT1X, ETHE1, DSTN, SLC34A2, CD68, LGALS3, FXYD3, CAPNS1, GAST, CCL14, HLA-B, FXYD2, C4BPA, TPD52L1, PSMA7, EPSTI1, S100A1, ACKR1, ARID5B, DIXDC1, SNX29, TYMP, SCO2, S100A4, SELENOS, CAPZA2, PEX16, STK38, DEFB1, S100A16, CD9, ISG20, MICOS13, TIMP1, ADAMTS6, CLCF1, CXCL14, NNMT, SBDS, GPX3, MT1G, NCOA7, S100A10, S100A6, SH3BGRL3, JOSD2, TPM1, MT1E

Column: hoac043_supplementary_st3.xlsx-Down-regulated_genes-Supplementary_Table_SIII_Down-regulated_genes_-_down-regulated_genes_in_receptive_epithelium_receptive_stroma_and_in_both_cell_types
Caption: and 101 genes were down-regulated when compared to the pre-receptive phase samples (Fig. 2, **Supplementary Table SIII**)  Click here for additional data file
Genes (61): NME4, NFIA, ESR1, PGR, TMEM91, SPDEF, DHRS4L2, H1-4, CTNNA2, TK1, H4C5, TTF2, RASSF4, PCDH7, PKHD1L1, H2AC21, H4C2, ZC3H14, ALPL, MBP, SERPINA5, PRR15, SPATS2, SULT2B1, H4C8, PCDH10, RTKN2, COL1A2, WDR77, EPB41L2, IGFBP2, RCC1, CABYR, ABCC5, CDC20B, HMGN5, H2BC21, FABP6, PLEKHH2, HPGD, HMG20A, DENND2B, CCDC170, CFAP119, FOLR1, H2BC3, CCDC171, MAML3, H2BC18, TCERG1, UBE2T, CSTF3, H1-5, ADAT2, PEG10, GREM2, ATAD5, CIMIP2C, BTG3, CDCA7, CNTLN

Column: hoac043_supplementary_st3.xlsx-Down-regulated_genes-Unnamed_5
Caption: and 101 genes were down-regulated when compared to the pre-receptive phase samples (Fig. 2, **Supplementary Table SIII**)  Click here for additional data file
Genes (80): DIO2, GLI1, PTCH2, TRIB2, OLFM1, CD34, DLGAP5, HIGD1B, H3C12, BEX2, CDC25C, NUSAP1, CDCA5, PRC1, CALB2, PIMREG, HJURP, DHFR, TROAP, H1-1, AURKA, EDN3, KCNIP1, TCEAL5, TMSB15A, GINS2, HOPX, HEYL, PHGDH, ECM1, CA4, PLK2, PMEPA1, AURKB, CENPN, NREP, PENK, SHISAL2A, CDCA3, KLK4, BEX1, SPC25, STMN1, DMC1, HMGB3, CORIN, RBP7, TMEM106C, PAMR1, ANO4, NCAPH, RAD51AP1, DSN1, NEFM, CENPM, NNAT, RRM2, HMGB2, IL33, MNS1, MFAP2, CSRP2, CENPK, TCF19, CDC45, FOXS1, SLC16A12, SGO1, MXD3, TPX2, MAD2L1, GLT8D2, H4C3, MTUS1, PTCH1, ANLN, CDKN3, COL14A1, GTSE1, LIG1

Column: hoac043_supplementary_st3.xlsx-Down-regulated_genes-Unnamed_10
Caption: and 101 genes were down-regulated when compared to the pre-receptive phase samples (Fig. 2, **Supplementary Table SIII**)  Click here for additional data file
Genes (36): PCLAF, HELLS, H1-3, SFRP4, C21orf58, PTTG1, PBK, H2BC9, H2AC14, DIAPH3, CLSPN, CENPF, MND1, CKAP2, H3C3, APOLD1, ZWINT, H2AC11, CDCA8, CRABP2, H2AC17, CDK1, SLC26A7, UBE2C, H3C2, CENPU, PIP5K1B, CDC20, SPC24, H2AC12, CCDC18, MCM7, H3C8, CCNB2, TOP2A, BIRC5
